Paper: PMC7788460
Gene lists read by software from the paper's tables and supplementary files (Rummagene). Names were converted to human gene symbols, whatever the organism studied; row order is not kept.

Column: EMBR-22-e50535-s003.xlsx-Expressed_splicing_factors-Splicing_factor_gene_lists_used
Caption: expression of all expressed splicing factors at distinct differentiation stages (Fig 1B and Dataset **EV1**)  Dataset EV1  Click here for additional data file
Genes (234): SRRM2, SNRNP48, PRPF40B, RBM25, CPSF1, LSM8, BCAS2, GTF2F2, DDX42, SNRPF, PRPF18, DDX23, RBM17, PRPF8, RBM10, NCBP2, MBNL2, SF3B4, SYMPK, RNPC3, ELAVL2, PPWD1, LSM7, POLR2C, BUD31, RBMXL1, NCBP1, WBP11, SNRNP70, EIF4A3, SRSF11, CRNKL1, PTBP2, SRSF8, CPSF2, CWC27, SRSF4, ISY1, SNU13, SNRPG, PRCC, SMNDC1, POLR2E, PSIP1, NOL3, SNRPD2, SNRPN, RBM11, TRA2A, PHF5A, CSTF1, CWC22, U2AF1, PRPF31, LSM5, RNPS1, HNRNPD, SNRPA, HNRNPK, POLR2F, SRSF5, CCAR1, HNRNPA2B1, POLR2H, RP9, CLP1, HNRNPU, SNRPA1, AQR, SRRM1, GTF2F1, PDCD7, CASC3, HSPA2, SRSF6, U2AF2, SNRPB, NUDT21, SNRPB2, ALYREF, HNRNPH2, CPSF7, CDC5L, EFTUD2, PRPF39, DHX9, CTNNBL1, DHX8, SUGP1, HNRNPA1, PAPOLA, CELF1, DDX46, SRSF12, PRPF3, SYF2, HNRNPC, CWC15, PQBP1, PUF60, PCBP1, SF3B5, ISY1-RAB43, SRSF3, SF3B6, RBM4, CPSF3, SNRNP27, RBM15B, XAB2, POLR2K, TXNL4A, POLR2G, PRPF38B, HNRNPA0, WBP4, PRPF4, POLR2B, MAGOH, THRAP3, NAA38, HNRNPA3, SLU7, USP39, THOC3, SNRPE, PPIE, SNRNP25, RBFOX2, PRPF40A, ELAVL1, PABPN1, CD2BP2, RBM5, RBFOX1, SF3B2, TCERG1, LSM3, LUC7L3, GCFC2, SFPQ, SF3A3, WTAP, GPKOW, PRPF19, CSTF3, POLR2L, CHERP, CSTF2T, CSTF2, DNAJC8, SF3B1, THOC1, ZCRB1, ACIN1, DDX39B, SETX, PLRG1, LUC7L, THOC2, RBMX, SRSF7, LSM6, PPIH, HNRNPH1, RBM22, PTBP1, PCBP2, PCF11, SNRPC, SF3A2, DHX15, HSPA8, MAGOHB, PRPF6, U2SURP, SNRNP35, ZRSR2, HNRNPL, HNRNPUL1, TRA2B, RSRC1, PPIL1, PRPF38A, SRRT, DHX38, HNRNPF, LSM4, ZMAT2, SAP18, SNRPD3, UHMK1, LUC7L2, FUS, UPF3B, CDK13, CWC25, RBFOX3, FMR1, YTHDC1, U2AF1L4, SNRNP200, SRSF1, SART1, POLR2I, POLR2D, CDC40, SRSF9, DYRK1A, SF3A1, CCDC12, HNRNPM, SNRPD1, LSM2, DDX5, RBM8A, YBX1, WDR33, SFSWAP, DHX16, CPSF4, HNRNPR, SNRNP40, TFIP11, NSRP1, POLR2J, SF3B3, SRSF2, FIP1L1, SF1, ZMAT5, POLR2A, SRSF10, SNW1
